Paper: PMC9717514
Source: Rummagene, which extracts columns of genes from supplementary tables. Genes are given as human symbols even where the study used another organism, and not in the table's order.

Column: 12866_2022_2704_MOESM2_ESM.docx-1-Gene
Caption: significant separation of colon microbiota between control and CDAHFD fed minipigs (ANOSIM: R2 = 0.**4**)  Additional file 2
Genes (5): IRS1 GCGR MTOR RHEB IRS2
